Gene lists read by software from the paper's tables and supplementary files (Rummagene). Names were converted to human gene symbols, whatever the organism studied; row order is not kept.

Genes (44): CAT, CD22, CD40, CELF2, CLIP2, CLPB, DDX42, DEF6, DRG2, FABP5, FLAD1, GNL1, GRK2, HGS, LARS1, LMAN2, MAGED2, MAGOH, MBD2, MED4, MRPS31, MRPS5, NAPG, NFKB2, NFKBIE, NLRP2, NOPCHAP1, PAFAH1B3, PPP1R2, PSME3IP1, REL, RNF113A, RTF1, SNRNP40, SNRNP70, SPCS3, SQSTM1, STK24, TFEB, TTC4, UBQLN4, UFD1, WDR12, WDR18
Column: 41467_2024_48678_MOESM1_ESM.pdf-62-GSDME

Genes (45): ACSL4, AMPD2, BAG1, BPNT1, DAZAP1, DYNC1LI2, FAF2, FAM114A2, GGA2, GTF3C5, GYS1, HMGB3, HPDL, IFNGR1, ILK, JAK3, JUNB, KRI1, MFAP1, MRE11, MRPS7, NCAPD2, NECAP2, NEXN, NPLOC4, OSBPL9, PAFAH1B1, PITPNB, PPP1R14B, PREP, PTPN7, RAB1B, RBM28, RNF20, RNMT, SAMD1, SART1, SEC11A, TAOK3, THRAP3, TMED10, TRMT6, UGDH, VPS26A, YKT6
Column: 41467_2024_48678_MOESM1_ESM.pdf-63-RBM25

Genes (46): ALB, BIN2, CD180, CD2BP2, CD300A, CIP2A, DPF2, DTX3L, ERGIC3, FNTA, GORASP2, GSTM1, GTF2A1, HEXIM1, HOOK3, IRAK4, IRF2BPL, KCNAB2, L2HGDH, LPGAT1, MANF, MAPK14, MOB3A, MTMR14, NOLC1, NRBP1, OTULIN, PARVB, PEX14, PMM2, POLR2C, PTBP3, RDH11, RNASET2, RO60, RRP1, SETD3, SMARCD2, SPAG7, ST6GAL1, TBCC, TCOF1, TOMM22, TRIP13, UBE2R2, ZFAND6
Column: 41467_2024_48678_MOESM1_ESM.pdf-64-TMEM263

Genes (2106): AAAS, AAMP, AARS1, AARS2, AARSD1, AASDHPPT, ABCE1, ABCF1, ABCF2, ABCF3, ABHD14B, ABI1, ABI3, ABRAXAS2, ACAA2, ACAD9, ACADM, ACADVL, ACAP1, ACAT1, ACAT2, ACBD3, ACLY, ACO2, ACOT7, ACP1, ACSL1, ACSL3, ACSL4, ACTBL2, ACTC1, ACTG1, ACTL6A, ACTN4, ACTR1A, ACTR2, ACTR3, ADA, ADAR, ADD1, ADD3, ADH5, ADK, ADRM1, ADSL, ADSS2, AFG2A, AFG3L2, AGFG1, AGK, AGPAT5, AGPS, AHCY, AHCYL1, AHNAK, AHSA1, AHSG, AIFM1, AIMP1, AIMP2, AIP, AK2, AK3, AK6, AKR1A1, AKR1B1, AKR7A2, AKT2, ALB, ALDH16A1, ALDH18A1, ALDH1B1, ALDH9A1, ALDOA, ALDOC, ALYREF, AMPD2, ANKRD13A, ANKRD44, ANP32A, ANP32B, ANP32E, ANXA1, ANXA11, ANXA2, ANXA4, ANXA5, ANXA6, ANXA7, AP1B1, AP1G1, AP1G2, AP1M1, AP2A1, AP2B1, AP3B1, AP3D1, AP3M1, APBB1IP, APEH, APEX1, API5, APIP, APMAP, APOL2, APOL3, APPL1, APRT, ARCN1, ARF3, ARF5, ARF6, ARFGAP1, ARFGAP2, ARHGAP1, ARHGAP17, ARHGAP18, ARHGAP4, ARHGAP45, ARHGDIA, ARHGDIB, ARHGEF1, ARHGEF2, ARHGEF7, ARID3A, ARL1, ARMC6, ARMCX3, ARPC1A, ARPC1B, ARPC2, ARPC3, ARPC4, ARPC5, ARPC5L, ASCC2, ASF1A, ASNS, ATAD3A, ATAD3B, ATG3, ATIC, ATL3, ATP13A1, ATP1A1, ATP1B3, ATP2A2, ATP5F1A, ATP5F1B, ATP5F1C, ATP5F1D, ATP5MF, ATP5MG, ATP5PB, ATP5PD, ATP5PO, ATP6V1A, ATP6V1B2, ATP6V1D, ATP6V1E1, ATXN10, ATXN2L, AURKB, B2M, B4GALT1, BABAM1, BACC1, BAG1, BAG2, BAG5, BASP1, BAX, BCAP31, BCAT1, BCAT2, BCCIP, BCKDHA, BDH1, BID, BIN2, BLMH, BLVRA, BORCS6, BPNT1, BSG, BST2, BTF3, BTK, BTLA, BUB3, BUD23, BYSL, BZW1, C11orf98, C1QBP, C8orf33, CAB39, CACYBP, CAD, CALM1, CALR, CALU, CAMK1D, CAMK2A, CAMK4, CAND1, CANX, CAP1, CAPG, CAPN1, CAPNS1, CAPRIN1, CAPZA1, CAPZA2, CAPZB, CARM1, CARS1, CARS2, CASP1, CASP3, CAST, CAT, CBFB, CBR1, CBX3, CCAR1, CCAR2, CCDC124, CCDC25, CCDC47, CCDC50, CCDC59, CCDC6, CCDC9, CCDC97, CCT2, CCT3, CCT4, CCT5, CCT6A, CCT7, CCT8, CD180, CD22, CD2AP, CD2BP2, CD300A, CD37, CD38, CD40, CD44, CD47, CD48, CD5, CD58, CD63, CD70, CD74, CD82, CD99, CDC23, CDC37, CDC42, CDC5L, CDK1, CDK2, CDK5, CDK5RAP3, CDK6, CDK9, CDKN2AIP, CDV3, CELF2, CEP41, CERT1, CFL1, CHAF1B, CHCHD2, CHCHD3, CHEK1, CHLSN, CHMP2A, CHMP4A, CHMP4B, CHMP5, CHORDC1, CHTOP, CIAPIN1, CIP2A, CIRBP, CKAP4, CLCC1, CLIC1, CLIC4, CLINT1, CLIP2, CLNS1A, CLPB, CLPP, CLPTM1, CLPX, CLTA, CLTC, CMPK1, CMTR1, CNBP, CNDP2, CNN2, CNOT10, CNOT11, CNPY2, CNPY3, COA7, COASY, COIL, COLGALT1, COPA, COPB1, COPB2, COPE, COPG1, COPG2, COPS2, COPS3, COPS4, COPS5, COPS6, COPS7A, COPS7B, COPS8, COPZ1, COQ9, CORO1A, CORO1B, CORO1C, CORO7, COTL1, COX4I1, COX5A, COX5B, COX6B1, COX7A2, COXFA4, CPNE1, CPNE3, CPOX, CPPED1, CPSF2, CPSF3, CPSF6, CPSF7, CPT1A, CPT2, CRKL, CRLF3, CRYZ, CS, CSDE1, CSE1L, CSK, CSN1S1, CSNK1A1, CSNK2A2, CSTF2, CSTF3, CTBP1, CTH, CTNNA1, CTPS1, CTSC, CTSD, CTSH, CTSS, CTSZ, CTTN, CUL1, CUL2, CUL3, CUL4A, CUL4B, CWF19L1, CYB5B, CYB5R3, CYC1, CYCS, CYP51A1, CYRIB, CYTH1, DAD1, DAP3, DARS1, DARS2, DAZAP1, DBI, DBN1, DBNL, DCAF7, DCK, DCP1A, DCPS, DCTN2, DCTPP1, DCUN1D1, DCXR, DDB1, DDOST, DDRGK1, DDX1, DDX17, DDX18, DDX19A, DDX20, DDX21, DDX23, DDX24, DDX27, DDX28, DDX39A, DDX39B, DDX3X, DDX3Y, DDX41, DDX42, DDX46, DDX47, DDX49, DDX5, DDX54, DDX6, DECR1, DEF6, DEK, DENR, DERA, DFFA, DHCR7, DHODH, DHPS, DHRS4, DHRS7, DHX15, DHX30, DHX36, DHX9, DIABLO, DIAPH1, DIMT1, DIS3, DKC1, DLAT, DLD, DLST, DNAAF5, DNAJA1, DNAJA2, DNAJA3, DNAJB1, DNAJB11, DNAJB6, DNAJC2, DNAJC7, DNAJC8, DNAJC9, DNM1L, DNM2, DNPEP, DOCK7, DOCK8, DOK2, DPF2, DPH2, DPH5, DPM1, DPP3, DPP9, DPY30, DPYSL2, DRAP1, DRG1, DRG2, DTD1, DTX3L, DTYMK, DUS3L, DUT, DYNC1I2, DYNC1LI1, DYNC1LI2, EARS2, EBNA1BP2, ECH1, ECHDC1, ECHS1, ECI1, ECSIT, EDF1, EEF1A1, EEF1B2, EEF1D, EEF1G, EEF2, EEFSEC, EFHD2, EFTUD2, EHD1, EHD4, EIF1AX, EIF2A, EIF2AK2, EIF2B1, EIF2B2, EIF2B3, EIF2B4, EIF2D, EIF2S1, EIF2S2, EIF2S3, EIF3A, EIF3B, EIF3C, EIF3D, EIF3E, EIF3F, EIF3G, EIF3H, EIF3I, EIF3J, EIF3L, EIF3M, EIF4A1, EIF4A2, EIF4A3, EIF4B, EIF4E, EIF4G2, EIF5, EIF5A, EIF6, ELAC2, ELAVL1, ELF1, ELMO1, ELOA, ELOB, ELOC, ELP3, EMC2, EMC3, EMC8, EMD, EML2, ENO1, ENO2, ENSA, ENTPD1, EPB41, EPN1, EPRS1, EPS15, EPS15L1, ERAL1, ERAP1, ERGIC3, ERLIN2, ERO1A, ERP29, ERP44, ESD, ESYT1, ETF1, ETFA, ETFB, ETHE1, ETV6, EVL, EWSR1, EXOSC2, EXOSC4, EXOSC6, EXOSC9, EYA3, EZR, F11R, FABP5, FAF1, FAF2, FAH, FAM107B, FAM114A2, FAM120A, FAM3C, FAM50A, FAM91A1, FARS2, FARSA, FARSB, FAS, FASN, FASTKD4, FAU, FBF1, FBL, FCER2, FCHSD2, FCRLA, FDFT1, FDPS, FDXR, FEN1, FERMT3, FGA, FGD2, FGR, FH, FIP1L1, FIS1, FKBP1A, FKBP3, FKBP4, FKBP5, FKBP8, FLAD1, FLII, FLNA, FLOT1, FMR1, FNBP1, FNTA, FRG1, FSCN1, FTO, FUBP1, FUBP3, FUS, FXR1, FXR2, G3BP1, G3BP2, G6PD, GABPA, GALNT7, GANAB, GAPDH, GART, GATAD2A, GATAD2B, GATM, GBE1, GCDH, GCN1, GCSAM, GDI2, GEMIN4, GET3, GFM1, GFPT1, GFUS, GGA2, GGCT, GGH, GINS3, GINS4, GIT2, GLDC, GLO1, GLOD4, GLRX3, GLS, GLUD1, GLYR1, GM2A, GMDS, GMFB, GMFG, GMIP, GMPPA, GMPPB, GMPR2, GMPS, GNA13, GNAI2, GNAI3, GNB1, GNB2, GNL1, GNL3, GNPNAT1, GOLPH3, GORASP2, GOT1, GOT2, GPATCH4, GPCPD1, GPI, GPKOW, GPS1, GPX1, GRAP2, GRB2, GRHPR, GRK2, GRK3, GRN, GRPEL1, GRSF1, GRWD1, GSDME, GSK3A, GSK3B, GSN, GSPT1, GSR, GSS, GSTM1, GSTO1, GSTP1, GTF2A1, GTF2B, GTF2F1, GTF2F2, GTF2H1, GTF2I, GTF3C5, GTPBP1, GTPBP10, GTPBP4, GYS1, H1-10, H1-2, H1-3, H1-4, H1-5, H2AC20, H2BC12, H4C1, HACD3, HACL2, HADH, HADHA, HADHB, HARS1, HAT1, HAX1, HCFC1, HCLS1, HDAC1, HDGF, HDGFL2, HDHD5, HEBP2, HELLS, HEXIM1, HGH1, HGS, HIBCH, HK1, HK2, HLA-A, HLA-B, HLA-C, HLA-DPB1, HLA-DQA1, HLA-DQB1, HLA-DRA, HLA-DRB1, HLA-DRB3, HLA-DRB4, HM13, HMBS, HMGB1, HMGB2, HMGB3, HMGCS1, HMGN5, HMOX2, HNRNPA0, HNRNPA1, HNRNPA2B1, HNRNPA3, HNRNPAB, HNRNPC, HNRNPD, HNRNPDL, HNRNPF, HNRNPH1, HNRNPH3, HNRNPK, HNRNPL, HNRNPM, HNRNPR, HNRNPU, HNRNPUL1, HNRNPUL2, HOOK3, HP1BP3, HPDL, HPRT1, HRNR, HSD17B10, HSD17B12, HSD17B4, HSD17B8, HSF1, HSP90AA1, HSP90AB1, HSP90B1, HSPA14, HSPA1A, HSPA4, HSPA4L, HSPA5, HSPA8, HSPA9, HSPB1, HSPBP1, HSPD1, HSPE1, HSPH1, HTATSF1, HVCN1, HYOU1, IARS1, IARS2, ICAM1, ICAM3, IDE, IDH1, IDH2, IDH3A, IDH3B, IDH3G, IDI1, IFI16, IFI30, IFI35, IFI44, IFI44L, IFIT1, IFIT3, IFNGR1, IGBP1, IGF2BP1, IGF2BP3, IK, IKBIP, IKZF1, IKZF2, IKZF3, IL16, IL4I1, ILF2, ILF3, ILK, ILKAP, IMMT, IMPA1, IMPDH1, IMPDH2, INPP5D, IPO4, IPO5, IPO7, IPO8, IPO9, IQGAP1, IRAG2, IRAK4, IRF2BP2, IRF2BPL, IRF4, IRF8, IRGQ, ISG15, ISG20, ISOC1, ISOC2, IST1, ITGA4, ITGB2, ITGB7, ITPA, ITPK1, JAK3, JPT1, JPT2, JUNB, KARS1, KCMF1, KCNAB2, KEAP1, KHDRBS1, KHSRP, KIF2A, KIF2C, KIF5B, KIFC1, KLC1, KPNA1, KPNA2, KPNA4, KPNA6, KPNB1, KRI1, KRT1, KRT10, KRT14, KRT16, KRT2, KRT4, KRT5, KRT6A, KRT77, KRT9, KTN1, KYNU, L2HGDH, LACTB, LAMP1, LAMP2, LAMTOR1, LAP3, LARP1, LARP4, LARP4B, LARP7, LARS1, LASP1, LAT2, LBR, LCK, LCP1, LDAH, LDHA, LDHB, LETM1, LGALS1, LGALS9, LIG1, LIG3, LIMA1, LIMD1, LMAN1, LMAN2, LMNB1, LMNB2, LMO7, LOC102724023, LOC102724594, LONP1, LPCAT1, LPGAT1, LPXN, LRCH3, LRCH4, LRPPRC, LRRC40, LRRC47, LRRC59, LRRFIP1, LRRFIP2, LSM12, LSM14A, LSM7, LSP1, LSR, LSS, LTA4H, LTF, LTV1, LUC7L2, LUC7L3, LUZP1, LYAR, LYN, LYPLA2, M6PR, MAGED2, MAGOH, MAGT1, MAN2B1, MANF, MAP2K1, MAP2K2, MAP2K3, MAP4, MAP4K1, MAP7D1, MAPK1, MAPK14, MAPKAPK2, MAPRE1, MAPRE2, MARCKS, MARCKSL1, MARK2, MARS2, MAT2A, MAT2B, MATR3, MAX, MBD2, MBD3, MCCC2, MCM2, MCM3, MCM4, MCM5, MCM6, MCM7, MCMBP, MCTS1, MDH1, MDH2, ME2, MED4, MEF2C, MEMO1, METAP2, METTL1, MFAP1, MIF, MIPEP, MLEC, MMAB, MMS19, MNDA, MOB1B, MOB3A, MOGS, MOV10, MPRIP, MRE11, MRI1, MRPL1, MRPL11, MRPL12, MRPL14, MRPL15, MRPL19, MRPL22, MRPL28, MRPL37, MRPL39, MRPL4, MRPL44, MRPS18B, MRPS2, MRPS22, MRPS23, MRPS25, MRPS27, MRPS30, MRPS31, MRPS34, MRPS35, MRPS5, MRPS7, MRPS9, MRTO4, MS4A1, MSH2, MSN, MT-CO2, MTA1, MTA2, MTAP, MTCH2, MTDH, MTHFD1, MTHFD1L, MTHFD2, MTMR14, MTPN, MTREX, MVP, MX1, MX2, MYBBP1A, MYD88, MYG1, MYH9, MYL12A, MYL6, MYL6B, MYO18A, MYO1C, MYO1D, MYO1E, MYO1F, MYO1G, MYO5A, MYO6, MZB1, NAA10, NAA15, NAA50, NACA, NAE1, NAF1, NAGK, NAMPT, NANS, NAP1L1, NAP1L4, NAPA, NAPG, NARS1, NARS2, NASP, NAT10, NBN, NCAPD2, NCAPG, NCAPH, NCBP1, NCF1, NCF4, NCKAP1L, NCLN, NDE1, NDRG3, NDUFA10, NDUFA9, NDUFAF4, NDUFB10, NDUFB7, NDUFS1, NDUFS2, NDUFS3, NDUFV1, NDUFV2, NECAP2, NEDD1, NEK7, NEK9, NELFA, NELFB, NELFE, NEXN, NFKB1, NFKB2, NFKBIE, NFS1, NHERF1, NIBAN1, NIBAN3, NIFK, NIT2, NLRP2, NME1, NME2, NMI, NMT1, NNT, NOB1, NOLC1, NOMO3, NONO, NOP2, NOP53, NOP56, NOP58, NOP9, NOPCHAP1, NOSIP, NPEPPS, NPLOC4, NPM1, NR3C1, NRBP1, NRDC, NSDHL, NSF, NSFL1C, NSUN2, NSUN5, NT5C2, NT5C3A, NT5DC1, NUBP2, NUCB1, NUCKS1, NUCLEOLIN, NUDC, NUDCD1, NUDCD3, NUDT1, NUDT21, NUDT4, NUDT5, NUFIP2, NUP155, NUP37, NUP50, NUP62, NUP85, NUP88, NUP93, NUSAP1, OAS1, OAS2, OCIAD1, OGDH, OGFR, OGT, OLA1, OPA1, OPTN, OSBP, OSBPL8, OSBPL9, OSGEP, OSTF1, OTUB1, OTULIN, OXA1L, OXCT1, OXSR1, P4HA1, P4HB, PA2G4, PABPC1, PABPC4, PABPN1, PACSIN2, PAF1, PAFAH1B1, PAFAH1B2, PAFAH1B3, PAICS, PAIP1, PAK1, PAK2, PALM2AKAP2, PAPOLA, PAPSS1, PARK7, PARP1, PARP9, PARVB, PATL1, PAWR, PBDC1, PCBP1, PCBP2, PCID2, PCK2, PCMT1, PCNA, PCNP, PCYT1A, PDAP1, PDCD10, PDCD4, PDCD5, PDCD6IP, PDCL3, PDHA1, PDHB, PDIA3, PDIA4, PDIA6, PDLIM1, PDLIM5, PDS5A, PDXK, PEA15, PEBP1, PEF1, PEPD, PES1, PEX14, PEX19, PFAS, PFDN1, PFDN2, PFDN5, PFKL, PFKM, PFKP, PFN1, PGAM1, PGAM5, PGD, PGK1, PGLS, PGM1, PGM2, PGP, PGRMC1, PGRMC2, PHB1, PHF6, PHGDH, PICALM, PIH1D1, PIK3AP1, PIN1, PIP4K2A, PITPNA, PITPNB, PKM, PKN1, PLAA, PLCG2, PLEK, PLEKHA2, PLEKHF2, PLEKHO2, PLG, PLIN3, PLPBP, PLRG1, PLS3, PMM2, PMPCA, PMPCB, PNKP, PNO1, PNP, PNPT1, POLD1, POLD2, POLD3, POLDIP2, POLDIP3, POLR1C, POLR1E, POLR1G, POLR2B, POLR2C, POLR2E, POLRMT, POP1, POR, POU2F1, PPA1, PPA2, PPAT, PPCS, PPIA, PPIB, PPID, PPIF, PPIH, PPIL2, PPM1A, PPM1G, PPP1CA, PPP1CB, PPP1R12A, PPP1R12C, PPP1R14B, PPP1R18, PPP1R2, PPP1R7, PPP1R8, PPP1R9B, PPP2CA, PPP2R1A, PPP2R1B, PPP2R2A, PPP3CB, PPP4C, PPP4R2, PPP4R3A, PPP5C, PPP6C, PPP6R1, PPT1, PQBP1, PRDX1, PRDX2, PRDX3, PRDX4, PRDX5, PRDX6, PREP, PRIM2, PRKACA, PRKAG1, PRKAR1A, PRKCB, PRKCD, PRKCSH, PRKD2, PRKRA, PRMT1, PRMT5, PRPF19, PRPF3, PRPF31, PRPF4, PRPF40A, PRPF6, PRPS1, PRPS2, PRPSAP1, PRPSAP2, PSAP, PSAT1, PSIP1, PSMA1, PSMA2, PSMA3, PSMA4, PSMA5, PSMA6, PSMA7, PSMB1, PSMB10, PSMB2, PSMB3, PSMB4, PSMB5, PSMB6, PSMB7, PSMB8, PSMB9, PSMC1, PSMC2, PSMC3, PSMC4, PSMC5, PSMC6, PSMD1, PSMD11, PSMD12, PSMD13, PSMD14, PSMD2, PSMD3, PSMD4, PSMD5, PSMD6, PSMD7, PSMD8, PSMD9, PSME1, PSME2, PSME3, PSME3IP1, PSMG1, PSMG2, PSPC1, PSPH, PTBP1, PTBP3, PTCD3, PTGES2, PTGES3, PTMA, PTPA, PTPN1, PTPN11, PTPN6, PTPN7, PTPRCAP, PUF60, PUM1, PURB, PUS1, PUS7, PYCARD, PYCR2, PYGB, PYM1, QDPR, QRICH1, QTRT1, RAB10, RAB11B, RAB14, RAB1A, RAB1B, RAB21, RAB2A, RAB35, RAB5C, RAB7A, RAB8A, RAB8B, RABEP1, RABEP2, RABGAP1L, RABGGTA, RABGGTB, RAC1, RAC2, RACGAP1, RACK1, RAD23A, RAD23B, RALA, RALY, RAN, RANBP1, RANBP3, RANGAP1, RAP1B, RARS1, RASAL3, RAVER1, RBBP4, RBBP7, RBM12, RBM14, RBM17, RBM25, RBM27, RBM28, RBM3, RBM39, RBM4, RBM42, RBM8A, RBMX, RCC2, RCN1, RCSD1, RDH11, RDX, RECQL, REEP5, REL, RELA, REPIN1, REPS1, RFC2, RFC3, RFC4, RFC5, RFTN1, RFX5, RGS10, RHOA, RHOG, RIC8A, RIOK2, RIOX2, RMDN1, RNASEH2B, RNASET2, RNF113A, RNF20, RNH1, RNMT, RNPEP, RNPS1, RO60, RPA1, RPA2, RPAP3, RPIA, RPL10, RPL10A, RPL11, RPL12, RPL13, RPL13A, RPL14, RPL15, RPL17, RPL18, RPL18A, RPL19, RPL21, RPL22, RPL22L1, RPL23, RPL23A, RPL24, RPL26, RPL27, RPL27A, RPL28, RPL29, RPL3, RPL30, RPL31, RPL32, RPL34, RPL35, RPL35A, RPL36, RPL36A, RPL36AL, RPL38, RPL4, RPL5, RPL6, RPL7, RPL7A, RPL8, RPL9, RPLP0, RPLP1, RPLP2, RPN1, RPN2, RPRD1B, RPS10, RPS11, RPS12, RPS13, RPS14, RPS15, RPS15A, RPS16, RPS17, RPS18, RPS19, RPS2, RPS20, RPS21, RPS23, RPS24, RPS25, RPS26, RPS27, RPS27A, RPS28, RPS3, RPS3A, RPS4X, RPS4Y1, RPS5, RPS6, RPS6KA3, RPS7, RPS8, RPS9, RPSA, RRAGC, RRAS2, RRBP1, RRM1, RRM2, RRP1, RRS1, RSL1D1, RTCA, RTCB, RTF1, RTF2, RTN3, RTN4, RTRAF, RUFY1, RUNX3, RUVBL1, RUVBL2, RWDD1, SAAL1, SACM1L, SAE1, SAMD1, SAMHD1, SAMM50, SAMSN1, SAR1A, SARNP, SARS2, SART1, SART3, SASH3, SBDS, SCAMP1, SCAMP2, SCAMP3, SCARB1, SCFD1, SCN2A, SCP2, SCRN1, SDCBP, SDHA, SDHB, SEC11A, SEC11C, SEC13, SEC22B, SEC23A, SEC23B, SEC23IP, SEC24A, SEC24C, SEC31A, SEC61A1, SEC61B, SEC62, SEC63, SEL1L, SELL, SEMA7A, SEPHS1, SERBP1, SERPINB10, SERPINH1, SET, SETD3, SF1, SF3A1, SF3A2, SF3A3, SF3B1, SF3B2, SF3B3, SF3B4, SFPQ, SFXN1, SGPL1, SGTA, SH3BGRL, SH3BGRL3, SH3BP1, SH3GL1, SH3GLB1, SH3KBP1, SHMT2, SHOC2, SHPK, SIT1, SKIC8, SKP1, SLAIN2, SLAMF1, SLC16A1, SLC1A5, SLC25A1, SLC25A10, SLC25A11, SLC25A12, SLC25A13, SLC25A3, SLC25A4, SLC25A6, SLC29A1, SLC3A2, SLC4A1AP, SLC7A5, SLIRP, SMAP2, SMARCD2, SMARCE1, SMC2, SMC4, SMG9, SMS, SMU1, SNAP23, SNAP29, SND1, SNRNP40, SNRNP70, SNRPA, SNRPA1, SNRPB, SNRPB2, SNRPD1, SNRPD2, SNRPD3, SNRPF, SNUPN, SNW1, SNX1, SNX2, SNX27, SNX3, SNX5, SNX6, SNX8, SOD1, SORD, SP100, SPAG7, SPATS2, SPATS2L, SPC24, SPCS2, SPCS3, SPN, SPTLC1, SPTLC2, SQOR, SQSTM1, SRA1, SRC, SRI, SRM, SRP14, SRP19, SRP54, SRP68, SRP72, SRPK1, SRPRA, SRPRB, SRRM2, SRRT, SRSF1, SRSF11, SRSF2, SRSF3, SRSF6, SRSF7, SRSF9, SSB, SSBP1, SSR1, SSR4, SSRP1, SSU72, ST13, ST6GAL1, STAT1, STAT2, STAT3, STAT5A, STAT6, STAU1, STAU2, STIM1, STIP1, STK10, STK24, STK26, STK38L, STK4, STMN1, STOM, STOML2, STRAP, STRBP, STT3A, STX12, STX18, STX7, STXBP2, SUB1, SUCLA2, SUCLG1, SUCLG2, SUGT1, SUMF2, SUMO2, SUN2, SUPT16H, SUPT5H, SUPV3L1, SYAP1, SYK, SYMPK, SYNCRIP, SYNGR2, TAF15, TAGLN2, TALDO1, TAOK3, TAP1, TAP2, TAPBP, TARDBP, TARS1, TBC1D15, TBC1D5, TBCA, TBCB, TBCC, TBK1, TBL1XR1, TBL2, TCEA1, TCOF1, TCP1, TDRD3, TECR, TERF2IP, TES, TFAM, TFB1M, TFCP2, TFEB, TFG, TFRC, TGOLN2, THOC3, THOC6, THOP1, THRAP3, THUMPD1, THUMPD3, THYN1, TIA1, TIAL1, TIGAR, TIMM44, TIMM50, TIMMDC1, TIPIN, TKFC, TKT, TLE3, TLN1, TM9SF3, TMED10, TMED2, TMED8, TMED9, TMEM109, TMEM263, TMEM70, TMOD1, TMOD2, TMOD3, TMPO, TMSB4X, TMX1, TMX2, TNFAIP8, TNIP1, TNPO1, TNPO3, TOE1, TOM1, TOMM22, TOMM34, TOMM40, TOMM70, TOP1, TOR1AIP1, TP53RK, TPD52, TPD52L2, TPI1, TPM3, TPM4, TPP2, TPT1, TRABD, TRAF1, TRAF3IP3, TRAFD1, TRAP1, TRIM22, TRIM25, TRIM26, TRIM28, TRIM38, TRIM56, TRIP13, TRIR, TRMT1, TRMT10C, TRMT6, TRNT1, TSC22D4, TSFM, TSG101, TSLIG3A, TSLIG3B, TSN, TSR1, TTC1, TTC4, TTLL12, TUBA1B, TUBA4A, TUBB, TUBB2B, TUBB3, TUBB4B, TUBB6, TUBG1, TUFM, TWF1, TWF2, TXLNA, TXLNG, TXN, TXNDC12, TXNDC17, TXNDC5, TXNL1, TXNRD1, TYMP, TYMS, U2AF2, UAP1, UBA1, UBA2, UBA5, UBA6, UBAP2, UBAP2L, UBE2I, UBE2J1, UBE2K, UBE2L3, UBE2M, UBE2N, UBE2R2, UBE2V1, UBE3A, UBFD1, UBL4A, UBLCP1, UBQLN1, UBQLN2, UBQLN4, UBTF, UBXN1, UBXN7, UCHL3, UCHL5, UCK2, UFC1, UFD1, UFL1, UGDH, UGP2, UHRF1, UMPS, UNC45A, UPF1, UPF3B, UQCRC1, UQCRC2, UQCRFS1, URI1, USO1, USP10, USP14, USP15, USP5, USP7, VAPA, VAPB, VARS1, VASP, VAV1, VBP1, VCL, VCP, VDAC1, VDAC2, VDAC3, VIM, VPS26A, VPS35, VPS37B, VPS4A, VPS4B, VPS51, VTA1, WARS1, WAS, WASF2, WBP11, WDHD1, WDR1, WDR12, WDR18, WDR77, WDR82, WIPF1, XPO1, XPO5, XPO7, XPOT, XRCC1, XRCC5, XRCC6, XRN2, YAF2, YARS1, YARS2, YBX1, YBX3, YJU2, YKT6, YME1L1, YTHDF2, YTHDF3, YWHAB, YWHAE, YWHAG, YWHAH, YWHAQ, YWHAZ, YY1, ZC3H11A, ZC3H14, ZC3H15, ZC3HAV1, ZCCHC3, ZCCHC8, ZFAND6, ZMPSTE24, ZNF207, ZNF428, ZNRD2, ZPR1, ZRANB2, ZW10, ZYX
Column: 41467_2024_48678_MOESM5_ESM.csv--Protein

Paper: PMC11189495 (part 2 of 2)
